Paper: PMC11527671
Gene lists read by software from the paper's tables and supplementary files (Rummagene). Names were converted to human gene symbols, whatever the organism studied; row order is not kept.

Column: Table1.DOCX-2-Supplemental_Table_4_Genes_with_cardiac_expression_in_the_chromosome_5p_region_1
Genes (24): AHRR, BRD9, CCDC127, CEP72, CLPTM1L, EXOC3, IRX1, IRX2, IRX4, LPCAT1, LRRC14B, MRPL36, NDUFS6, NKD2, PDCD6, PLEKHG4B, SDHA, SEMA5A, SLC12A7, SLC6A3, SLC9A3, TPPP, TRIP13, ZDHHC11
